Paper: PMC6353853
Gene lists read by software from the paper's tables and supplementary files (Rummagene). Names were converted to human gene symbols, whatever the organism studied; row order is not kept.

Column: Data_Sheet_1.docx-0-mAbs
Caption: KLRG1, CD39, CD73, I-COS, Nrp-1, PD-1, CTLA-4, CCR8, Ly-6C, Ki-67, pSTAT5, and Annexin V (**Supplementary Materials and Methods**)  Click here for additional data file
Genes (9): ENTPD1, CTLA4, CD44, CD8A, ITGAE, CD4, KLRG1, SELL, NT5E
